Paper: PMC7488427 (part 1 of 3)
Source: Rummagene, which extracts columns of genes from supplementary tables. Genes are given as human symbols even where the study used another organism, and not in the table's order.

Column: 12943_2020_1259_MOESM5_ESM.xlsx-Sheet1-GeneID
Caption: Additional file 5: Table S5. 909 differentially expressed circRNAs derived from 697 host coding genes that were not differentially expressed between 5 paired TNBC samples
Genes (1413): AAMP, AAR2, AARS2, ABCB8, ABCC3, ABCF2-H2BK1, ABHD16A, ABRACL, ABT1, ACAD11, ACAP2, ACOT8, ACTR10, ACTR5, ACYP2, ADAMTS12, ADAMTS5, ADCK2, ADGRL2, ADRM1, AEN, AFG1L, AFG3L2, AGO1, AGPAT1, AGPS, AHCY, AHSA1, AIFM1, AIMP2, AK3, AKAP10, AKAP8, AKIP1, AKR1C2, ALG6, ALKBH4, ANAPC1, ANAPC11, ANKRD9, ANKZF1, ANTKMT, ANTXR1, AOPEP, AP1AR, AP1M2, AP1S1, AP2S1, AP4M1, AP4S1, APEH, APRT, AREL1, ARF1, ARF5, ARHGAP39, ARHGAP42, ARHGDIA, ARHGEF10, ARHGEF18, ARHGEF9, ARMC2, ARMC6, ARPC3, ARPC5L, ASB6, ASRGL1, ATAD3A, ATE1, ATF1, ATF2, ATF6, ATG101, ATG12, ATG16L1, ATIC, ATP10D, ATP1A1, ATP5F1B, ATP5F1E, ATP5IF1, ATP5MC3, ATP5ME, ATP5MF, ATP5MF-PTCD1, ATP5MG, ATP5MJ, ATP5PF, ATP6AP1, ATP6V0B, ATP6V1F, ATP9A, ATPSCKMT, ATRAID, AURKAIP1, AXIN1, B3GAT3, B3GNT3, B4GALT3, BABAM1, BANF1, BBS2, BBS5, BBS9, BCAS3, BCKDHA, BCKDK, BCL2L12, BCO2, BEX3, BICC1, BIN1, BLOC1S1, BLTP2, BMPR2, BNC2, BNIP3, BOD1, BOLA1, BORCS8, BRD2, BRD9, BRMS1, BRPF3, BSCL2, BTBD2, BTBD7, BTC, BTG1, BUB3, BUD13, BUD23, BZW2, C11orf98, C19orf47, C19orf53, C1RL, C1orf122, C1orf35, C1orf74, C2CD5, C2orf76, C8orf48, C8orf88, C9orf72, CA11, CA5B, CACFD1, CALD1, CALML5, CALR, CAMSAP3, CANT1, CAPN3, CARD8, CARM1, CASP6, CBFA2T2, CBLN3, CBS, CBX2, CBX3, CBX4, CCDC124, CCDC137, CCDC28A, CCDC50, CCDC88C, CCDC9, CCN2, CCN3, CCNF, CCNG1, CCNQ, CCS, CCSER2, CD82, CDC34, CDC37, CDC37L1, CDC40, CDC42BPA, CDC42SE1, CDC45, CDC50A, CDCA5, CDCA8, CDK17, CDK2, CDK4, CDK5, CDKN1B, CDKN3, CDR2L, CDYL, CENPH, CENPU, CEP126, CEP20, CEP295NL, CEP85, CFAP298, CFAP298-TCP10L, CFL1, CFLAR, CGN, CGRRF1, CHAF1A, CHAF1B, CHCHD2, CHD1L, CHIC1, CHLSN, CHMP1A, CHMP4A, CHMP6, CHPT1, CHRNB1, CHST3, CIAPIN1, CKAP4, CLASP2, CLDN7, CLDND1, CLIC1, CLIC4, CLIP4, CLMB, CLN5, CLN8, CLPP, CLPTM1, CLUH, CLYBL, CNNM2, CNOT1, CNOT11, CNOT6L, CNPY2, CNPY3, COA7, COA8, COMMD3-BMI1, COMMD4, COMMD9, COPE, COQ4, COQ8B, COQ9, CORO1B, CORO2A, COX17, COX5B, COX6A1, COX6B1, COX7C, COX8A, CPQ, CRAT, CRB3, CREB3L4, CREBRF, CRTC1, CRYZ, CS, CSNK2B, CSTB, CTU2, CUEDC2, CWC25, CYB5R5, CYC1, CYCS, CYLD, CYP4V2, CYTH2, DACH1, DAPK2, DAXX, DAZAP1, DBNDD1, DCAF15, DCAF4, DCLK2, DDA1, DDAH2, DDB1, DDIT4, DDOST, DDRGK1, DDX20, DDX28, DDX41, DDX49, DEAF1, DEF8, DENND2C, DENND4A, DENND4C, DENND5B, DGCR6L, DGKE, DGLUCY, DGUOK, DHCR7, DHFR, DHPS, DHX15, DHX29, DHX30, DHX8, DLG2, DLG3, DLGAP4, DMAC2, DNAAF5, DNAJA3, DNAJB5, DNM3, DNMT3B, DNPEP, DNTTIP1, DOCK1, DOCK9, DPCD, DPM2, DPM3, DPP3, DSE, DSN1, DTNBP1, DUS1L, DUS2, DUSP19, DUSP23, DUSP6, DVL3, DYNC1I2, DYNC1LI1, DYNC2I2, DYNLRB1, DYNLT2B, DYNLT3, DZIP1L, E2F1, E4F1, EBNA1BP2, EBPL, ECSIT, EDC4, EEF1AKMT4, EEFSEC, EFCAB14, EFNA5, EFNB2, EFS, EGLN1, EIF1AD, EIF1B, EIF2B4, EIF2B5, EIF2S1, EIF2S2, EIF3A, EIF3B, EIF3C, EIF3I, EIF3K, EIF4A3, EIF4E2, EIF4G2, EIF5A2, EIF6, EIPR1, ELK1, ELOC, ELOF1, ELP5, ELP6, EMC1, EMC4, EMC6, EMC9, EMD, ENDOG, ENO1, ENPP3, ENPP4, ENTPD6, ENTPD7, ENTREP3, EOGT, EPB41L1, EPM2A, EPN3, EPOP, ERAP1, ERC1, ERCC2, ERCC4, ERGIC3, ESD, ESRP2, ESRRA, ETV3, EVC2, EVI5L, EXOG, EXOSC4, EXOSC7, EXT1, FADD, FADS1, FADS2, FAM110A, FAM120A, FAM149B1, FAM204A, FAM20C, FAM217B, FAM3A, FAM50A, FAM89B, FAM8A1, FANCC, FARS2, FARSA, FAS, FASTK, FASTKD4, FBXL4, FBXO30, FBXW9, FCSK, FDPS, FGF11, FGF13, FGF7, FHIP2A, FIGN, FILIP1L, FKBP7, FKBPL, FLAD1, FLCN, FLYWCH2, FNDC3A, FNTA, FRAT2, FUS, FUZ, G3BP2, G6PC3, GADD45GIP1, GALNS, GAPDH, GARS1, GATAD2A, GBP2, GEM, GEMIN7, GEN1, GET3, GET4, GFER, GFOD2, GGNBP2, GIPC1, GIT2, GLG1, GLRX2, GLRX5, GLT8D2, GMDS, GMFB, GNPDA2, GOLGA2, GOLIM4, GORASP1, GPAA1, GPANK1, GPD2, GPI, GPR137, GRK3, GRWD1, GSPT2, GTF2F1, GTF2H1, GTF2IRD1, GTF3C2, GTF3C5, GTPBP2, H2AZ1, H2BC21, H2BC4, H2BC5, H2BC9, H3C10, H3C6, H4C1, H4C15, H4C8, HACE1, HADHA, HARBI1, HCFC2, HDAC3, HDGFL2, HDGFL3, HDHD5, HDLBP, HEATR6, HENMT1, HGS, HID1, HIF1A, HIGD2A, HIP1R, HMBS, HMG20B, HMGB3, HNMT, HNRNPAB, HNRNPF, HNRNPL, HNRNPUL1, HOMER3, HOXC12, HS6ST1, HSD17B7, HSPA4, HSPA8, HSPE1-MOB4, HTT, HYAL3, HYLS1, IAH1, IDH3G, IDS, IER5L, IFT140, IFT22, IFT27, IFT38, IGF1, IGHMBP2, IL34, IL6, IMMT, IMP4, IMPA2, INAVA, ING2, ING3, INO80C, INPP5B, INPPL1, INTS2, IPO4, IPO8, IQANK1, IQCE, IQCJ-SCHIP1, ISOC2, ISY1-RAB43, ITGBL1, ITPRIPL2, JADE3, JARID2, JAZF1, JHY, JPT1, JTB, KANSL1, KAT5, KATNAL1, KCMF1, KCNJ2, KCNMB4, KCTD15, KCTD18, KDM1A, KDM3A, KDM5B, KDM7A, KHSRP, KIAA2013, KIF21A, KIF22, KLC1, KLHDC2, KLHL20, KLHL24, KLHL42, KLHL5, KMT5A, KNSTRN, KPTN, KRT18, KRTCAP2, KSR1, KXD1, L3MBTL3, LAMP1, LAMTOR1, LAMTOR2, LDHA, LEMD2, LEPROTL1, LETMD1, LIX1L, LLGL2, LMBRD1, LMNB2, LNX1, LOC102723553, LOC102724428, LOC127814297, LOC128706665, LPAR1, LPAR2, LPAR6, LPCAT2, LRATD2, LRCH1, LRMDA, LRP3, LRRC23, LRRC49, LRRC59, LRRC8B, LRRC8E, LSM14B, LSM4, LSM7, LYNX1, LYPLA2, LYPLAL1, LYSET, LYST, MACROH2A1, MAD2L2, MAF1, MAGED1, MAN1A2, MAN2A1, MANSC1, MAP1S, MAP3K9, MAPK13, MAPK8IP1, MARCKSL1, MARF1, MATCAP2, MAZ, MBNL2, MBOAT2, MBOAT7, MCAT, MCRIP2, MCTS1, MDH2, ME3, MEA1, MED1, MED19, MED26, MED27, MED6, MEF2A, METTL13, METTL26, MFSD11, MGAT4B, MICOS13, MINDY3, MIOS, MIS18A, MLST8, MMP12, MMUT, MOCS3, MORC2, MOSMO, MOSPD3, MPDU1, MPRIP, MPST, MPV17, MPV17L2, MPZL1, MRGBP, MRI1, MRM2, MRPL15, MRPL17, MRPL2, MRPL21, MRPL23, MRPL24, MRPL27, MRPL28, MRPL30, MRPL36, MRPL37, MRPL40, MRPL44, MRPL52, MRPL53, MRPL55, MRPL58, MRPS12, MRPS18A, MRPS28, MRPS34, MRPS7, MSL2, MTA2, MTCH1, MTCH2, MTG1, MTHFD2, MTR, MTX1, MTX2, MXD3, MYBL2, MYO10, MYO1B, NAAA, NACC1, NAIF1, NANS, NAP1L3, NAT9, NBEAL1, NBN, NBPF12, NBR1, NCK1, NCS1, NDEL1, NDUFA1, NDUFA11, NDUFA12, NDUFA13, NDUFA3, NDUFA7, NDUFA8, NDUFAF2, NDUFB1, NDUFB11, NDUFB4, NDUFB7, NDUFB8, NDUFC2, NDUFS2, NDUFS5, NDUFS7, NDUFS8, NDUFV2, NEK3, NEK6, NELFCD, NEMP2, NEU3, NFATC3, NFKBIL1, NFS1, NFX1, NHLRC3, NHP2, NHSL2, NINJ1, NLGN2, NME4, NMRAL1, NOC2L, NOC4L, NOLC1, NOM1, NONO, NOP10, NOP14, NOP16, NOSIP, NPEPPS, NPRL2, NR2C1, NR2C2AP, NR2F6, NRBP1, NSDHL, NSMCE3, NSUN5, NTF3, NTHL1, NTMT1, NUDC, NUDT1, NUDT6, NUP188, NUSAP1, NUTF2, ODF2, OS9, OSGIN2, OTUB1, OVOL1, OVOL2, OXLD1, P2RY11, P3H2, P4HTM, PA2G4, PABPC1, PABPC4, PABPN1, PAFAH1B3, PAGR1, PAK1, PAK4, PAM, PAPPA, PAQR4, PBDC1, PBRM1, PCBP1, PCCB, PCDHB14, PCDHB15, PCGF2, PCK2, PCLAF, PCMTD1, PCNX1, PCNX3, PDCD6, PDCL, PDE10A, PDE4A, PDE5A, PDF, PDLIM7, PDRG1, PDXP, PDZD11, PET100, PEX16, PFDN1, PFDN6, PFKL, PGAM5, PGK1, PGPEP1, PGRMC1, PHACTR2, PHB1, PHC1, PHF12, PHF13, PHF20, PHF21A, PHF5A, PHKA1, PHLDA2, PI3, PIGO, PIGU, PIGW, PIK3CA, PIK3R2, PINLYP, PIP4P1, PITPNA, PITPNB, PKD2, PKM, PKP1, PKP2, PLA2G4A, PLCB3, PLCD3, PLCG2, PLCL2, PLD1, PLEKHA3, PLEKHA8, PLEKHG2, PLEKHG3, PLEKHJ1, PLEKHM3, PLXDC2, PMF1, PMM1, PMS2, PMVK, PNKD, PNMA2, PNP, PNRC1, POC1A, PODXL2, POLA2, POLE, POLE2, POLE3, POLR1A, POLR2G, POLR2H, POLR2I, POMGNT1, POMGNT2, POMK, POP7, PPA1, PPAN, PPFIBP2, PPM1G, PPME1, PPOX, PPP1CA, PPP1R11, PPP1R14B, PPP2R1A, PPP2R2A, PPP2R5D, PPP6R1, PPTC7, PRDM5, PRDX2, PRDX5, PREB, PREX1, PRKAB2, PRKAR1A, PRKCD, PRKD1, PRKG1, PROS1, PRPF19, PRPF31, PRPF4, PRPF8, PRPSAP2, PRRC2A, PSKH1, PSMA7, PSMB5, PSMC3, PSMC4, PSMC6, PSMD2, PSMD4, PSMD6, PSMD8, PSMG3, PTBP1, PTDSS1, PTGDR, PTGES2, PTOV1, PTPMT1, PUM1, PUSL1, PWWP2B, PXK, PYCR1, PYGO2, QARS1, QPCTL, QTRT1, RAB11FIP4, RAB1B, RAB28, RAB3D, RAB3GAP1, RAB40B, RAB7B, RABGAP1L, RABGGTA, RABL6, RAC3, RAD51D, RALA, RALB, RALY, RAN, RANBP9, RANGAP1, RAP1B, RAP1GAP, RAP1GAP2, RARG, RASAL2, RAVER1, RBAK, RBBP8NL, RBFOX2, RBM48, RBMS1, RBPJ, RCBTB2, RCC1, RCCD1, RCL1, RDH13, RECQL4, REEP4, RETREG1, RFWD3, RFX7, RFXANK, RFXAP, RGL2, RHOD, RHOT2, RHPN1, RIC1, RIOK3, RIOX1, RITA1, RMI2, RMND1, RNASEH2B, RNF113A, RNF121, RNF181, RNF25, ROMO1, RPA3, RPL18A, RPLP0, RPLP1, RPN1, RPS14, RPS2, RPS6KA3, RPS6KB2, RPUSD1, RPUSD2, RPUSD3, RRBP1, RRM2, RRP1, RRP12, RRP36, RRP9, RRS1, RTL8A, RTL8B, RYBP, S100A11, S100PBP, SAE1, SAFB2, SAP30, SARM1, SARNP, SARS2, SART1, SCML1, SCO1, SCYL1, SCYL2, SDHAF1, SDHAF2, SDR39U1, SEC13, SEC16B, SEC31B, SEC61A1, SEL1L, SELENOH, SEMA3B, SEMA3D, SEMA4F, SEPTIN5, SERF1A, SERPINI1, SF3B2, SF3B4, SFMBT1, SFPQ, SGPL1, SGPP1, SH3BP4, SHLD1, SHMT2, SIAH1, SIGMAR1, SINHCAF, SIPA1L2, SIRT6, SIX4, SLBP, SLC13A3, SLC25A30, SLC27A1, SLC27A4, SLC29A2, SLC30A1, SLC30A4, SLC31A1, SLC35B2, SLC35H1, SLC37A1, SLC39A4, SLC39A7, SLC4A2, SLC5A6, SLC67A2, SLC6A8, SLC75A1, SLC8A1, SLC9A3, SLC9A8, SLC9B2, SLX9, SMAGP, SMARCA4, SMARCC1, SMC6, SMCR8, SMIM20, SMURF2, SMYD3, SMYD5, SNAPC1, SNCA, SND1, SNRNP25, SNRNP70, SNRPA, SNRPF, SNRPN, SNX12, SOCS4, SOS1, SOX11, SOX4, SPAG9, SPART, SPCS1, SPDEF, SPNS1, SPON1, SPPL2A, SPRING1, SPTBN2, SPTLC3, SRC, SRI, SRPRA, SRRM1, SRSF6, SSR2, STAG1, STAMBPL1, STAP2, STAU1, STEAP3, STIP1, STK11IP, STK25, STK35, STX19, STX2, STX4, STX5, STX7, STXBP2, SUGP1, SUMF2, SUMO3, SUPT6H, SURF2, SURF6, SWI5, SYNE1, SYNE4, SYNRG, SZT2, TAB2, TACO1, TAF10, TAF6L, TAF9B, TARS2, TATDN3, TBCC, TBCD, TBCEL, TBL3, TBX5, TCEAL9, TCF12, TCF3, TEAD2, TEC, TEDC1, TEN1, TEX261, TFPT, TGIF2-RAB5IF, TGOLN2, THOC6, THOP1, TICAM2, TIMELESS, TIMM10, TIMM13, TIMM29, TIMM50, TIMM8B, TK1, TLE4, TM2D2, TM9SF1, TMC6, TMED1, TMED7, TMEM109, TMEM131L, TMEM147, TMEM14C, TMEM150A, TMEM160, TMEM161A, TMEM165, TMEM177, TMEM186, TMEM187, TMEM205, TMEM216, TMEM38A, TMEM53, TMEM54, TMEM63B, TMEM70, TMEM8B, TMOD3, TMPRSS13, TMSB10, TMUB2, TMX4, TNFRSF12A, TNRC6A, TOP1, TOR2A, TP53RK, TPI1, TRAIP, TRAK1, TRAM1L1, TRAPPC2L, TRAPPC5, TRIB3, TRIM11, TRIM27, TRIM28, TRIO, TRIR, TRMT1, TRMT112, TRMT1L, TRMT2A, TRMU, TROAP, TRPC1, TRUB2, TSEN34, TSHZ3, TSPAN13, TSPYL1, TSPYL2, TSPYL5, TSTD1, TTC17, TTC9, TTI1, TTL, TTLL3, TTLL7, TTYH3, TUBA1A, TUBA1C, TUBB3, TUBB4B, TUBE1, TUBGCP2, TUFM, TXN, TXNRD2, TYW1, U2AF1, U2AF2, UAP1, UBAP2L, UBE2L3, UBE2M, UBE2O, UBE2R2, UBQLN4, UBXN6, UCK1, UCKL1, UFC1, UFD1, UHRF1, UPF1, UPRT, UQCC2, UQCC3, UQCRC1, UQCRFS1, UQCRH, URI1, USP12, USP28, USP32, USP39, USP45, USP51, UTP4, VAMP4, VANGL1, VAV2, VCF2, VCL, VDAC1, VEGFA, VHL, VPS13C, VPS16, VPS52, VRK3, WDR18, WDR48, WDR5, WDR62, WDR7, WDR82, WDR83, WDR83OS, WEE1, WHR1, WIPI2, XAB2, XPNPEP1, XPOT, XRCC3, YDJC, YIF1A, YIPF2, YPEL3, YPEL5, YWHAB, ZBTB10, ZBTB45, ZBTB9, ZC3H15, ZC3H7A, ZC3H7B, ZDBF2, ZDHHC1, ZDHHC11, ZDHHC12, ZDHHC16, ZDHHC2, ZDHHC9, ZFPL1, ZFYVE26, ZHX1, ZIK1, ZMYM3, ZMYND19, ZNF205, ZNF273, ZNF324B, ZNF333, ZNF391, ZNF407, ZNF408, ZNF443, ZNF449, ZNF511, ZNF513, ZNF516, ZNF524, ZNF526, ZNF546, ZNF574, ZNF592, ZNF622, ZNF629, ZNF66, ZNF699, ZNF710, ZNF74, ZNF76, ZNF786, ZNF787, ZNF90, ZNF93, ZNG1F, ZNHIT2, ZNRF3, ZSCAN21, ZWINT, ZXDA, ZYG11B

Column: 12943_2020_1259_MOESM5_ESM.xlsx-Sheet1-Symbol
Caption: Additional file 5: Table S5. 909 differentially expressed circRNAs derived from 697 host coding genes that were not differentially expressed between 5 paired TNBC samples
Genes (1334): AAMP, AAR2, AARS2, ABCB8, ABCC3, ABHD16A, ABRACL, ABT1, ACAD11, ACAP2, ACOT8, ACTR10, ACTR5, ACYP2, ADAMTS12, ADAMTS5, ADCK2, ADGRL2, ADRM1, AEN, AFG1L, AFG3L2, AGO1, AGPAT1, AGPS, AHCY, AHSA1, AIFM1, AIMP2, AKAP10, AKAP8, AKIP1, AKR1C2, ALG6, ALKBH4, ANAPC1, ANKRD9, ANKZF1, ANTKMT, ANTXR1, AOPEP, AP1AR, AP1M2, AP1S1, AP2S1, AP4M1, AP4S1, APEH, APRT, AREL1, ARF1, ARF5, ARHGAP39, ARHGAP42, ARHGEF18, ARHGEF9, ARMC2, ARMC6, ARPC3, ARPC5L, ASB6, ASRGL1, ATAD3B, ATE1, ATF6, ATG101, ATG12, ATG16L1, ATIC, ATP10D, ATP1A1, ATP5F1B, ATP5F1E, ATP5IF1, ATP5MC3, ATP5ME, ATP5MF, ATP5MG, ATP5MJ, ATP5PF, ATP6AP1, ATP6V0B, ATP6V1F, ATP9A, ATPSCKMT, ATRAID, AURKAIP1, AXIN1, B3GNT3, B4GALT3, BABAM1, BANF1, BBS2, BBS5, BBS9, BCAS3, BCKDHA, BCL2L12, BCO2, BEX3, BICC1, BIN1, BLOC1S1, BLTP2, BMI1, BNC2, BNIP3, BOD1, BOLA1, BORCS8, BRD9, BRPF3, BSCL2, BTBD2, BTBD7, BTC, BTG1, BUB3, BUD13, BUD23, BZW2, C11orf98, C19orf47, C19orf53, C1RL, C1orf122, C1orf35, C1orf74, C2CD5, C2orf76, C8orf48, C8orf88, CA5B, CACFD1, CALD1, CALML5, CALR, CAMSAP3, CAPN3, CARD8, CARM1, CASP6, CASTOR2, CBFA2T2, CBLN3, CBS, CBX2, CBX3, CBX4, CCDC124, CCDC137, CCDC28A, CCDC50, CCDC88C, CCDC9, CCN2, CCNF, CCNG1, CCNQ, CCS, CCSER2, CD82, CDC34, CDC37, CDC37L1, CDC40, CDC42BPA, CDC42SE1, CDC45, CDC50A, CDCA5, CDCA8, CDK17, CDK2, CDK5, CDKN1B, CDKN3, CDR2L, CDYL, CENPH, CENPU, CEP126, CEP20, CEP295NL, CEP85, CFAP298, CFL1, CFLAR, CGRRF1, CHAF1A, CHAF1B, CHCHD2, CHD1L, CHIC1, CHMP1A, CHMP4A, CHMP6, CHN2, CHPT1, CHRNB1, CHST3, CIAPIN1, CKAP4, CLDN7, CLDND1, CLIC4, CLIP4, CLMB, CLN8, CLPP, CLPTM1, CLUH, CLYBL, CNNM2, CNOT1, CNOT11, CNOT6L, CNPY2, CNPY3, COA7, COA8, COMMD9, COPE, COQ4, COQ8B, COQ9, CORO1B, CORO2A, COX17, COX5B, COX6A1, COX6B1, COX7C, COX8A, CPQ, CRAT, CRB3, CREB3L4, CREBRF, CRTC1, CRYZ, CS, CSNK2B, CSTB, CTU2, CUEDC2, CWC25, CYB5R5, CYC1, CYCS, CYLD, CYP4V2, DACH1, DAPK2, DAXX, DAZAP1, DBNDD1, DCAF15, DCAF4, DCLK2, DDA1, DDAH2, DDB1, DDIT4, DDOST, DDRGK1, DDX20, DDX28, DDX41, DDX49, DEAF1, DEF8, DENND2C, DENND4A, DENND4C, DENND5B, DGCR6L, DGLUCY, DGUOK, DHCR7, DHFR, DHPS, DHX15, DHX29, DHX30, DHX8, DLG2, DLG3, DLGAP4, DMAC2, DNAAF5, DNAJA3, DNAJB5, DNM3, DNMT3B, DNPEP, DNTTIP1, DOCK1, DOCK9, DPCD, DPM2, DPM3, DSE, DSN1, DTNBP1, DUS1L, DUSP19, DUSP23, DUSP6, DVL3, DYNC1I2, DYNC1LI1, DYNC2I2, DYNLRB1, DYNLT2B, DYNLT3, DZIP1L, E2F1, E4F1, EBNA1BP2, EBPL, ECSIT, EDC4, EEF1AKMT4, EEFSEC, EFCAB14, EFNA5, EFNB2, EFS, EGLN1, EIF1AD, EIF1B, EIF2B4, EIF2B5, EIF2S1, EIF2S2, EIF3A, EIF3B, EIF3C, EIF3I, EIF3K, EIF4A3, EIF4E2, EIF4G2, EIF5A2, EIF6, EIPR1, ELK1, ELOC, ELP5, ELP6, EMC1, EMC4, EMC6, EMC9, EMD, ENDOG, ENO1, ENPP3, ENPP4, ENTPD6, ENTPD7, ENTREP3, EOGT, EPB41L1, EPM2A, EPN3, EPOP, ERAP1, ERCC4, ERGIC3, ESD, ESRP2, ESRRA, ETV3, EVC2, EVI5L, EXOG, EXOSC4, EXOSC7, EXT1, FADD, FADS1, FADS2, FAM120A, FAM149B1, FAM204A, FAM20C, FAM217B, FAM3A, FAM50A, FAM89B, FAM8A1, FANCC, FARS2, FARSA, FAS, FASTK, FBXL4, FBXO30, FBXW9, FCSK, FDPS, FGF7, FHIP2A, FIGN, FKBP7, FKBPL, FLAD1, FLCN, FLYWCH2, FNDC3A, FNTA, FRAT2, FUS, FUZ, G3BP2, G6PC3, GADD45GIP1, GALNS, GAPDH, GATAD2A, GBP2, GEM, GEMIN7, GEN1, GET3, GET4, GFER, GFOD2, GGNBP2, GIPC1, GIT2, GLG1, GLRX2, GLRX5, GLT8D2, GMDS, GMFB, GNPDA2, GOLGA2, GOLIM4, GORASP1, GPAA1, GPANK1, GPD2, GPR137, GRK3, GRWD1, GSPT2, GTF2F1, GTF2H1, GTF2IRD1, GTF3C2, GTF3C5, GTPBP2, H2AZ1, H2BC21, H2BC5, H2BC9, H3C10, H4C1, H4C15, H4C8, HACE1, HADHA, HARBI1, HDAC3, HDGFL2, HDGFL3, HDHD5, HDLBP, HEATR6, HID1, HIF1A, HIGD2A, HIP1R, HMBS, HMG20B, HMGB3, HNMT, HNRNPAB, HNRNPF, HNRNPL, HOMER3, HOXC12, HS6ST1, HSD17B7, HSPA4, HSPA8, HSPE1-MOB4, HTT, HYAL3, HYLS1, IAH1, IDH3G, IER5L, IFT140, IFT22, IFT27, IFT38, IGF1, IGHMBP2, IL34, IL6, IMMT, IMPA2, INAVA, ING2, ING3, INO80C, INPP5B, INPPL1, INTS2, IPO4, IPO8, IQCE, IQCJ-SCHIP1, ISOC2, ISY1-RAB43, ITGBL1, ITPRIPL2, JADE3, JARID2, JAZF1, JHY, JPT1, JTB, KANSL1, KATNAL1, KCMF1, KCNJ14, KCNJ2, KCNMB4, KCTD15, KCTD18, KDM1A, KDM3A, KDM5B, KDM7A, KIAA2013, KIF21A, KIF22, KLC1, KLHDC2, KLHL20, KLHL24, KLHL42, KLHL5, KMT5A, KNSTRN, KPTN, KRT18, KRTCAP2, KSR1, KXD1, L3MBTL3, LAMP1, LAMTOR1, LAMTOR2, LDHA, LEMD2, LEPROTL1, LIX1L, LLGL2, LMBRD1, LMNB2, LNX1, LPAR1, LPAR2, LPAR6, LPCAT2, LRATD2, LRCH1, LRP3, LRRC23, LRRC49, LRRC59, LRRC8B, LRRC8E, LSM14B, LSM4, LSM7, LYNX1, LYPLA2, LYPLAL1, LYSET, LYST, MACROH2A1, MAD2L2, MAF1, MAGED1, MAN1A2, MAN2A1, MANSC1, MAP1S, MAP3K9, MAPK13, MAPK8IP1, MARCKSL1, MARF1, MATCAP2, MAZ, MBNL2, MBOAT2, MBOAT7, MCAT, MCRIP2, MCTS1, MDH2, ME3, MEA1, MED1, MED19, MED26, MED27, MED6, MEF2A, METTL13, METTL26, MGAT4B, MICOS13, MINDY3, MIOS, MIS18A, MMP12, MMUT, MOCS3, MORC2, MOSMO, MOSPD3, MPDU1, MPRIP, MPST, MPV17, MPV17L2, MPZL1, MRGBP, MRI1, MRM2, MRPL15, MRPL17, MRPL2, MRPL21, MRPL23, MRPL24, MRPL27, MRPL28, MRPL36, MRPL37, MRPL40, MRPL44, MRPL52, MRPL53, MRPL55, MRPL58, MRPS12, MRPS18A, MRPS28, MRPS34, MRPS7, MSL2, MT-ATP8, MT-CO1, MT-CO2, MT-CO3, MT-CYB, MT-ND4, MTA2, MTCH1, MTCH2, MTG1, MTHFD2, MTR, MTX1, MTX2, MYBL2, MYO10, MYO1B, NAAA, NACC1, NAIF1, NANS, NAP1L3, NBEAL1, NBPF12, NBR1, NCK1, NCS1, NDEL1, NDUFA1, NDUFA11, NDUFA12, NDUFA13, NDUFA3, NDUFA7, NDUFA8, NDUFAF2, NDUFB1, NDUFB11, NDUFB4, NDUFB7, NDUFB8, NDUFC2, NDUFS2, NDUFS5, NDUFS7, NDUFV2, NEK3, NEK6, NELFCD, NEMP2, NEU3, NFATC3, NFKBIL1, NFS1, NFX1, NHLRC3, NHP2, NHSL2, NINJ1, NME4, NMRAL1, NOC2L, NOLC1, NOM1, NONO, NOP10, NOP14, NOP16, NPB, NPEPPS, NPRL2, NR2C1, NR2C2AP, NR2F6, NRBP1, NSDHL, NSMCE3, NSUN5, NTHL1, NTMT1, NUDC, NUDT1, NUDT6, NUSAP1, ODF2, OS9, OSGIN2, OTUB1, OVOL1, OVOL2, OXLD1, P2RY11, P3H2, PA2G4, PABPC1, PABPC4, PABPN1, PAFAH1B3, PAGR1, PAK1, PAK4, PAPPA, PAQR4, PBDC1, PBRM1, PCBP1, PCCB, PCDHB14, PCDHB15, PCGF2, PCK2, PCLAF, PCMTD1, PCNX1, PCNX3, PDCD6, PDCL, PDE10A, PDE4A, PDE5A, PDF, PDLIM7, PDRG1, PDXP, PDZD11, PET100, PEX16, PFDN1, PFKL, PGAM5, PGK1, PGPEP1, PGRMC1, PHACTR2, PHB1, PHC1, PHF12, PHF13, PHF20, PHF5A, PHKA1, PHLDA2, PI3, PIGO, PIGU, PIGW, PIK3CA, PIK3R2, PINLYP, PIP4P1, PITPNA, PITPNB, PKD2, PKM, PKP1, PKP2, PLA2G4A, PLCB3, PLCD3, PLCG2, PLCL2, PLD1, PLEKHA3, PLEKHA8, PLEKHG2, PLEKHJ1, PLEKHM3, PLXDC2, PMF1, PMM1, PMS2, PMVK, PNKD, PNMA2, PNP, PNRC1, POC1A, PODXL2, POLA2, POLE, POLE2, POLE3, POLR1A, POLR2G, POLR2H, POLR2I, POMGNT1, POMGNT2, POMK, POP7, PPA1, PPAN, PPFIBP2, PPM1G, PPME1, PPOX, PPP1CA, PPP1R11, PPP1R14B, PPP2R2A, PPP2R5D, PPP6R1, PPTC7, PRDM5, PRDX2, PRDX5, PREB, PREX1, PRKAB2, PRKAR1A, PRKCD, PROS1, PRPF19, PRPF31, PRPF4, PRPF8, PRPSAP2, PRRC2A, PSKH1, PSMA7, PSMB5, PSMC3, PSMC4, PSMC6, PSMD2, PSMD4, PSMD6, PSMD8, PSMG3, PTBP1, PTDSS1, PTGDR, PTGES2, PTOV1, PTPMT1, PUM1, PUSL1, PWWP2B, PXK, PYCR1, PYGO2, QPCTL, QTRT1, RAB11FIP4, RAB1B, RAB28, RAB3D, RAB3GAP1, RAB40B, RAB7B, RABGAP1L, RABGGTA, RABL6, RAC3, RAD51D, RALA, RALB, RALY, RAN, RANBP9, RANGAP1, RAP1B, RAP1GAP, RAP1GAP2, RASAL2, RAVER1, RBAK, RBBP8NL, RBFOX2, RBM48, RBMS1, RBPJ, RCBTB2, RCC1, RCCD1, RCL1, RDH13, RECQL4, REEP4, RETREG1, RFWD3, RFX7, RFXANK, RFXAP, RGL2, RHOD, RHOT2, RHPN1, RIC1, RIOK3, RIOX1, RITA1, RMI2, RMND1, RNASEH2B, RNF113A, RNF121, RNF181, RNF25, ROMO1, RPA3, RPL18A, RPLP0, RPLP1, RPN1, RPS14, RPS2, RPS6KA3, RPS6KB2, RPUSD1, RPUSD2, RPUSD3, RRBP1, RRM2, RRP1, RRP12, RRP36, RRP9, RRS1, RTL8A, RYBP, S100A11, S100PBP, SAE1, SAFB2, SAP30, SARM1, SARNP, SARS2, SART1, SCML1, SCO1, SCYL1, SCYL2, SDHAF1, SDHAF2, SDR39U1, SEC13, SEC16B, SEC31B, SEC61A1, SEL1L, SELENOH, SEMA3D, SEMA4F, SERF1A, SERPINI1, SF3B2, SF3B4, SFMBT1, SFPQ, SGPL1, SGPP1, SH3BP4, SHLD1, SHMT2, SIAH1, SIGMAR1, SINHCAF, SIPA1L2, SIRT6, SIX4, SLBP, SLC13A3, SLC25A30, SLC27A1, SLC27A4, SLC29A2, SLC30A1, SLC30A4, SLC31A1, SLC35B2, SLC35H1, SLC37A1, SLC39A4, SLC39A7, SLC4A2, SLC5A6, SLC67A2, SLC6A8, SLC75A1, SLC8A1, SLC9A3, SLC9A8, SLC9B2, SLX9, SMAGP, SMARCA4, SMARCC1, SMC6, SMCR8, SMIM20, SMURF2, SMYD3, SMYD5, SNAPC1, SND1, SNRNP25, SNRNP70, SNRPA, SNRPF, SNRPN, SNX12, SOCS4, SOS1, SOX11, SOX4, SPAG9, SPART, SPCS1, SPDEF, SPNS1, SPON1, SPRING1, SPTBN2, SPTLC3, SRC, SRI, SRPRA, SRRM1, SRSF6, SSR2, STAG1, STAMBPL1, STAP2, STAU1, STEAP3, STIP1, STK11IP, STK35, STX19, STX2, STX4, STX5, STX7, STXBP2, SUGP1, SUMF2, SUMO3, SUPT6H, SURF2, SURF6, SWI5, SYNE1, SYNE4, SYNRG, SZT2, TAB2, TACO1, TAF10, TAF6L, TAF9B, TARS2, TATDN3, TBCC, TBCD, TBCEL, TBL3, TBX5, TCEAL9, TCF12, TCF3, TEAD2, TEC, TEX261, TGOLN2, THOC6, THOP1, TICAM2, TIGD1, TIMELESS, TIMM10, TIMM13, TIMM29, TIMM50, TIMM8B, TK1, TLE4, TM2D2, TM9SF1, TMED1, TMED7, TMEM102, TMEM109, TMEM131L, TMEM147, TMEM14C, TMEM150A, TMEM160, TMEM161A, TMEM165, TMEM177, TMEM186, TMEM187, TMEM205, TMEM216, TMEM38A, TMEM53, TMEM54, TMEM63B, TMEM70, TMEM8B, TMOD3, TMPRSS13, TMSB10, TMUB2, TMX4, TNFRSF12A, TNRC6A, TOP1, TOR2A, TP53RK, TPI1, TRAIP, TRAK1, TRAM1L1, TRAPPC2L, TRAPPC5, TRIB3, TRIM11, TRIM27, TRIM28, TRIO, TRIR, TRMT1, TRMT112, TRMT1L, TRMT2A, TRMU, TROAP, TRUB2, TSEN34, TSHZ3, TSPAN13, TSPYL1, TSPYL2, TSPYL5, TSTD1, TSTD3P, TTC9, TTI1, TTL, TTLL3, TTLL7, TTYH3, TUBA1A, TUBA1C, TUBB3, TUBB4B, TUBE1, TUBGCP2, TUFM, TXN, TXNRD2, TYW1, U2AF1, U2AF2, UAP1, UBE2L3, UBE2M, UBE2O, UBE2R2, UBQLN4, UBXN6, UCK1, UCKL1, UFC1, UFD1, UHRF1, UPF1, UPK3BL1, UPRT, UQCC2, UQCC3, UQCRC1, UQCRFS1, UQCRH, URI1, USP12, USP28, USP32, USP39, USP45, USP51, UTP4, UTY, VAMP4, VANGL1, VAV2, VCF2, VCL, VDAC1, VEGFA, VHL, VPS13C, VPS16, VPS52, VRK3, WDR18, WDR6, WDR62, WDR7, WDR82, WDR83, WDR83OS, WEE1, WIPI2, XAB2, XPNPEP1, XPOT, XRCC3, YDJC, YIF1A, YIPF2, YPEL3, YPEL5, YWHAB, ZBTB10, ZBTB45, ZBTB9, ZC3H15, ZC3H7A, ZC3H7B, ZDBF2, ZDHHC1, ZDHHC11, ZDHHC12, ZDHHC16, ZDHHC2, ZDHHC9, ZFPL1, ZFYVE26, ZHX1, ZIK1, ZMYM3, ZMYND19, ZNF205, ZNF273, ZNF324B, ZNF333, ZNF391, ZNF407, ZNF408, ZNF443, ZNF449, ZNF511, ZNF513, ZNF516, ZNF524, ZNF526, ZNF546, ZNF574, ZNF592, ZNF622, ZNF629, ZNF66, ZNF699, ZNF710, ZNF714, ZNF74, ZNF76, ZNF786, ZNF787, ZNF90, ZNF93, ZNG1F, ZNHIT2, ZNRF3, ZSCAN21, ZWINT, ZXDA, ZYG11B
